Gene lists read by software from the paper's tables and supplementary files (Rummagene). Names were converted to human gene symbols, whatever the organism studied; row order is not kept.

Genes (9): UPK3A KRT8 UPK1A THY1 UPK3B UPK1B KRT14 KRT19 KRT13
Column: DataSheet1.pdf-0-Marker

Paper: PMC12832818
